Paper: PMC4562340
Source: Rummagene, which extracts columns of genes from supplementary tables. Genes are given as human symbols even where the study used another organism, and not in the table's order.

Column: 13148_2015_126_MOESM1_ESM.xlsx-Table_S3-Table_S3_Differentially_DNA_methylated_sites_accompanied_by_differential_expression
Genes (2181): AACS AASS ABCA6 ABCC1 ABCC5 ABCC6 ABHD15 ABHD2 ABHD5 ABHD6 ABLIM2 ABTB2 ABTB3 ACACA ACACB ACADS ACER2 ACLY ACOT9 ACOX1 ACSL3 ACSM5 ACSS2 ACSS3 ACTL7B ACTMAP ACTN1 ACTR3 ACVR1 ADA2 ADAM10 ADAM12 ADAM17 ADAM19 ADAM22 ADAM28 ADAM32 ADAMTS10 ADAMTS15 ADAMTS16 ADAMTS18 ADAMTS2 ADAMTS3 ADAMTS5 ADAMTS6 ADAMTS9 ADAP1 ADCK1 ADCY2 ADCY6 ADCY7 ADD2 ADGRB2 ADGRE2 ADGRE3 ADGRG4 ADGRG6 ADH1C ADH5 ADHFE1 ADIRF ADISSP ADM ADORA3 ADRB1 ADRB3 ADSS1 ADSS2 AEBP1 AFG1L AGBL4 AGPAT2 AGPAT3 AGPAT4 AGTR1 AIF1 AIMP2 AIRE AKAP1 AKAP13 AKIP1 AKR1C2 AKT2 ALAS1 ALCAM ALDH18A1 ALDH1A2 ALDH1A3 ALDH1L1 ALDH7A1 ALK ALOX5 ALOX5AP ALPK1 ALPK3 ALPL ALX4 ALYREF AMD1 AMN AMPD2 AMPD3 ANAPC7 ANG ANGPT1 ANGPT2 ANKDD1A ANKFY1 ANKK1 ANKRD13A ANKRD33B ANKRD44 ANKRD53 ANLN ANO2 ANPEP ANTXR1 ANXA4 AOAH AOC2 AOC3 AP1B1 AP2M1 APBB1IP APCDD1 APOB APOBEC3A APOE APOL1 APOLD1 APOM AQP1 AQP9 ARAP2 ARHGAP15 ARHGAP18 ARHGAP23 ARHGAP25 ARHGAP26 ARHGAP27 ARHGAP30 ARHGAP45 ARHGAP6 ARHGAP9 ARHGDIB ARHGEF12 ARHGEF16 ARHGEF19 ARHGEF26 ARIH2 ARL15 ARL4C ARL6 ARMC2 ARMC9 ARNT2 ARPC1B ARPC5 ARRB2 ARRDC4 ARSB ARSD ARSJ ART4 ASB16 ASIC1 ASIC3 ASPG ASPNAT ASRGL1 ATF7 ATG16L2 ATG7 ATM ATP10D ATP11A ATP13A3 ATP1A1 ATP2B1 ATP6V0D1 ATP6V1B2 ATP8A1 ATP8B4 ATR AZGP1 B3GLCT B4GALT5 BACE2 BAG3 BAIAP2L1 BARX2 BASP1 BCAT1 BCKDHA BCL2L1 BCL2L13 BCL3 BDKRB1 BEND6 BEST1 BHLHE41 BHMT2 BICC1 BICD1 BIN2 BIRC3 BLNK BLVRA BMAL1 BMF BMP3 BMP4 BMP8B BNC2 BNIP3 BOK BPGM BPIFB2 BRCA1 BRCA2 BST1 BSX BTBD8 BTG3 BUB1 BUB1B BYSL C10orf90 C11orf24 C14orf180 C16orf54 C1QA C1QB C1QC C1QTNF4 C1QTNF5 C1R C1S C1orf54 C2 C2CD4A C3 C3AR1 C3orf62 C5 C5AR1 C5AR2 CA1 CA3 CA9 CABP1 CABP2 CACNA1C CACNA2D1 CACNB1 CACNG6 CADM1 CADM2 CADM3 CADM4 CALD1 CALHM5 CALML3 CALML4 CAMK1 CAMK1D CAND2 CAPG CAPN6 CARD8 CARMIL1 CASP8 CASQ2 CASS4 CASZ1 CATSPERT CBARP CBFB CCDC102B CCDC124 CCDC149 CCDC158 CCDC167 CCDC80 CCDC88A CCDC88C CCL13 CCL2 CCL24 CCL4L1 CCL5 CCN2 CCN5 CCND1 CCND2 CCND3 CCNF CCNG2 CCNP CCNYL1 CCR1 CCR2 CCR7 CCT3 CD109 CD14 CD163L1 CD1E CD2 CD22 CD226 CD244 CD247 CD248 CD27 CD28 CD300C CD300LB CD37 CD4 CD40LG CD44 CD48 CD5 CD53 CD69 CD74 CD83 CD84 CD86 CD8A CD93 CDC14A CDC34 CDC42EP1 CDC42SE1 CDC42SE2 CDC50A CDC6 CDC7 CDH11 CDH20 CDH23 CDK14 CDK15 CDK17 CDK5 CDK5R2 CDK6 CDKL1 CDKN1C CDKN2B CDKN2C CDKN3 CDR2L CDRT4 CDX1 CENPF CENPN CENPP CENPV CEP135 CEP15 CEP41 CEP85 CERS6 CES1 CFAP221 CFB CFI CFP CGAS CGNL1 CHCHD10 CHCHD3 CHD1L CHD3 CHI3L1 CHIT1 CHKA CHL1 CHN1 CHODL CHRNG CHST11 CHST15 CHST3 CHSY1 CHSY3 CIART CIB2 CIDEA CIDEC CIMIP1 CIP2A CIPC CIRBP CISH CIT CKB CLCN4 CLCN7 CLDN10 CLDN15 CLEC10A CLEC12B CLEC2D CLEC4A CLEC4D CLEC5A CLIC1 CLIC2 CLIC6 CLIP1 CLIP2 CLIP3 CLMN CLN8 CLPTM1L CLSTN3 CLU CMIP CMKLR1 CMTM3 CMTM7 CMTM8 CNEP1R1 CNFN CNKSR3 CNN3 CNNM4 CNTFR CNTN1 CNTN6 COA7 COL11A1 COL12A1 COL14A1 COL25A1 COL26A1 COL3A1 COL5A2 COL6A1 COL6A2 COL6A6 COLEC12 COLGALT1 COQ8A CORO1A CORO1C CORO2B CORO7 COTL1 COX14 CP CPA1 CPA4 CPEB3 CPEB4 CPM CPNE4 CPT1A CPVL CPXM2 CRABP2 CRACR2A CREB3L1 CREM CRISPLD1 CRLF3 CRLS1 CRNN CRTC2 CRTC3 CRY1 CRY2 CRYBB1 CRYGN CS CSAD CSF1 CSF2RB CSF3 CSGALNACT1 CSGALNACT2 CSK CSPG4 CSRP2 CST4 CST7 CSTA CTF1 CTH CTHRC1 CTNNAL1 CTPS1 CTR9 CTSG CTSK CTSZ CTTN CX3CR1 CXCL9 CXCR1 CXCR2 CYB561 CYB5A CYFIP2 CYP11A1 CYP11B2 CYP19A1 CYP1A2 CYP1B1 CYP27A1 CYP2D7 CYP2S1 CYP2W1 CYP4B1 CYP4F22 CYP7B1 CYTH1 CYTH4 DAB2 DAB2IP DACT1 DAGLA DAPK1 DAPK2 DAPP1 DBX2 DCK DCLRE1A DCLRE1B DCSTAMP DCXR DDR1 DDX21 DDX60L DEF6 DEFB1 DEFB124 DEGS2 DENND1B DENND1C DENND3 DENND4A DENND5A DEPP1 DEPTOR DES DESI2 DGAT1 DGCR6L DGKH DGLUCY DHRS3 DHRS9 DHX37 DISC1 DISP1 DIXDC1 DLG4 DLK2 DMD DMRTA2 DNAAF9 DNAH6 DNAJB11 DNAJB6 DNASE2B DND1 DNER DNHD1 DNM1L DNMT1 DOCK10 DOCK2 DOCK6 DOK2 DOK3 DOK6 DOP1B DPEP2 DPF2 DPY19L1 DRAM2 DRC12 DRD4 DRD5 DSEL DTL DTNA DUSP10 DUSP14 DUSP6 DYNAP DYNC1H1 DYNC1I1 DYNLL1 DYRK1B DYRK2 DYSF E2F3 ECHDC2 ECHDC3 ECHS1 ECI1 EDEM3 EDN1 EDN2 EDNRA EDNRB EEIG1 EFEMP1 EFHD2 EFNA2 EFNB2 EFR3A EGFL6 EGFR EGR2 EHD3 EHD4 EHF EHHADH EIF4EBP1 EIF4EBP2 ELANE ELAPOR1 ELF1 ELMO1 ELMO2 ELN ELOVL2 ELOVL7 EMC8 EMILIN2 EML4 ENC1 ENO1 ENOSF1 ENOX1 ENOX2 ENTPD2 EPB41 EPB41L4B EPB42 EPDR1 EPHA3 EPHB2 EPHB3 EPSTI1 ERBB2 ERBB4 ERLIN2 ERO1A ESR1 ESR2 ETFA ETNK2 ETS2 ETV6 EVI5 EVL EXOC2 EXOG EXPH5 EYA1 EYA4 EYS EZR F10 F2R FABP3 FAM107B FAM110D FAM124B FAM131C FAM13A FAM171A1 FAM180A FAM20A FAM221A FAM234B FAM47E FAM76A FAM78B FAM91A1 FANCE FANCI FAP FAR2 FARP1 FASN FAT1 FAT2 FAT3 FBLN7 FBXL16 FBXO17 FBXO27 FBXO46 FBXW10 FBXW10B FBXW7 FCER1A FCER1G FCER2 FCGBP FCGR3A FCGRT FCMR FCRL3 FDFT1 FDX1 FECH FERMT3 FEZ1 FGD2 FGD3 FGD6 FGF1 FGF11 FGF17 FGF2 FGF20 FGF7 FGFBP2 FGFR3 FGFRL1 FGR FHOD3 FILIP1 FITM1 FKBP5 FLI1 FLNA FLVCR1 FLYWCH1 FMN1 FMNL1 FMNL2 FMO2 FN1 FNBP1 FOXI1 FOXI2 FOXN4 FOXP2 FPGS FRAT1 FREM1 FRK FRMD1 FRMD4A FRMD4B FRZB FSCN1 FSTL1 FSTL3 FXN FXYD1 FXYD4 FYN G3BP1 GAB1 GAB3 GAB4 GABRD GALNT1 GALNT10 GALNT17 GALNT2 GALNT7 GALR2 GALR3 GAMT GAPT GAS2L3 GAS7 GASK1B GATAD2A GBP3 GBP5 GCH1 GCHFR GCLM GCNT2 GCNT4 GCSAML GDF10 GDPD3 GEM GFAP GFRA1 GFRA2 GGT5 GGTA1 GIMAP4 GIMAP8 GINS3 GIPR GJC2 GLB1 GLCCI1 GLIPR2 GLIS1 GLT1D1 GLUD1 GLUL GM2A GMDS GMFG GMPR GNA12 GNA14 GNA15 GNG7 GNL3L GNLY GNPDA1 GNRH2 GNS GOLGA3 GP1BB GPBAR1 GPC4 GPD1L GPHN GPLD1 GPR132 GPR137B GPR141 GPR150 GPR153 GPR155 GPR160 GPR171 GPR18 GPR183 GPR25 GPR31 GPR6 GPR62 GPR65 GPR88 GPRIN1 GPRIN3 GPSM3 GPT GPT2 GPX7 GRAMD1B GRB2 GREB1 GREB1L GREM1 GRHL1 GRIA1 GRIA3 GRIK4 GRIN2B GRK2 GRK3 GRK5 GRM5 GRM7 GRN GSAP GSDMA GSDME GSG1L GSR GSX2 GTF2F2 GTSF1 GXYLT1 GYG1 GYG2 GYPB GYS1 GZMA H1-7 H4C2 HAAO HACD2 HADH HAL HAPLN4 HAVCR2 HDC HDGFL1 HDIP1 HEATR3 HEG1 HEPH HES1 HEXB HEXIM1 HEY2 HGF HHIPL2 HIF3A HIPK1 HK3 HLA-DMA HLA-DMB HLA-DPB1 HLA-DRA HMHB1 HMOX1 HNF1A HOXA3 HOXA6 HOXA7 HOXB8 HPCAL1 HPGDS HPSE HR HRH1 HRH2 HSBP1 HSPA1A HSPA1B HSPA4 HSPA4L HSPB8 HTR1B HTRA1 HYCC2 HYI HYOU1 ICAM1 ICAM5 ID2 IER3 IFIH1 IFIT2 IFT54 IGF1 IGFALS IGFBP1 IGFBP6 IGSF21 IGSF8 IKBKE IKZF1 IKZF2 IL10RA IL15 IL17B IL18 IL18BP IL1R1 IL1R2 IL2RA IL40 IL4R IL6 IL6R IL7 INHBB INMT INPP1 INPP4B INPP5D INSR INTS7 IPCEF1 IPMK IPPK IQGAP2 IQSEC3 IRAG2 IRAK1 IRAK2 IRAK4 IRF1 IRF5 IRF8 IRS1 IRS2 IRX3 ITGA2 ITGA3 ITGA4 ITGA5 ITGAL ITGAM ITGAX ITGB2 ITGB3 ITGB4 ITGB5 ITGB7 ITIH5 ITPK1 JAK3 JAM3 JAML JARID2 JAZF1 JCHAIN JDP2 JMJD1C KASH5 KCNA2 KCNA3 KCNAB2 KCNB1 KCNE3 KCNIP2 KCNJ2 KCNJ4 KCNJ5 KCNK12 KCNK16 KCNMA1 KCNN1 KCNQ1 KCNQ3 KCNT2 KCTD10 KCTD12 KCTD5 KCTD8 KDF1 KDM2B KIAA0040 KIAA0513 KIAA0930 KIAA1671 KIF13B KIF19 KIF21B KIF23 KIF3C KIF9 KIT KL KLF15 KLF5 KLHL21 KLHL24 KLHL31 KLHL42 KLHL6 KLK10 KLK15 KLRK1 KMT5C KRCC1 KRT33A KRT6C KRTAP5-10 KRTAP5-3 LACTB LACTB2 LAIR1 LAMB3 LAPTM5 LARP4 LARP6 LAT LAT2 LBP LCE1E LCE1F LCE3A LCLAT1 LCP1 LCP2 LDB3 LDHD LEFTY2 LEPROTL1 LGALS12 LGALS9 LGALS9B LGALS9C LGI4 LGMN LGR4 LHCGR LHFPL2 LHFPL4 LHX6 LIAT1 LILRA2 LILRB1 LILRB2 LILRB5 LIMK2 LIN37 LIN7A LINGO3 LMNA LMNB1 LMOD1 LMTK3 LOX LOXL2 LOXL3 LPAR5 LPCAT1 LPIN1 LRBA LRCH2 LRIG1 LRP12 LRP1B LRP6 LRRC14B LRRC4 LRRC59 LRRC61 LRRC66 LRRFIP1 LRRK1 LRRN1 LRRN3 LRRTM4 LSAMP LSG1 LSM10 LSMEM1 LSP1 LSS LST1 LTBP2 LUC7L3 LY86 LY9 LYAR LYN LYVE1 M6PR MAB21L4 MACF1 MACROH2A1 MACROH2A2 MAFB MAGEA2 MAGEA8 MALL MAMDC4 MAN2B1 MANBA MANSC1 MAOA MAOB MAP1B MAP1LC3C MAP2K1 MAP3K1 MAP3K12 MAP3K14 MAP3K5 MAP4K1 MAP4K4 MAPK13 MAPK4 MAPRE1 MARK1 MATN2 MBP MCCC1 MCCD1 MCTP1 MCTP2 MCU MDFI MECOM MECR MED20 MED22 MEDAG MERTK METAP1D METRNL METTL24 MFAP4 MFHAS1 MFSD1 MFSD12 MGAT1 MGAT4A MGAT5 MICAL1 MICAL2 MICAL3 MID1 MINDY1 MITF MKNK2 MKX MLIP MLKL MLNR MLXIPL MMP16 MMP17 MMP19 MMP27 MMP7 MMP9 MN1 MOB1B MOCS1 MOGAT1 MON1A MOSPD3 MPEG1 MPPED1 MPST MPZL2 MPZL3 MR1 MRAP MRGPRE MROH6 MRPL45 MRTO4 MS4A1 MS4A6A MSANTD3 MSC MSN MSRB3 MTARC2 MTCL2 MTHFD1L MTHFD2 MTHFS MTHFSD MTSS1 MUC5B MVK MXD1 MXRA7 MYCBP MYG1 MYH9 MYLK MYO1D MYO1E MYO1F MYO1G MYO5A MYO9B MYOC MYOF MYOM1 N4BP3 NAA15 NAA40 NAALAD2 NAB1 NACC1 NANOS3 NAV3 NBEAL2 NCAPH NCDN NCF2 NCF4 NCKAP1L NCKAP5 NCOR2 NDC1 NDFIP2 NDRG4 NECAP2 NECTIN2 NEDD4L NEIL3 NEK6 NELL2 NET1 NETO1 NETO2 NEU1 NEU2 NEXN NFATC2 NFIC NFKB1 NFKB2 NFYC NIBAN1 NIBAN2 NIN NKX2-5 NKX6-3 NLK NLRC5 NLRP1 NLRP12 NLRP3 NMNAT3 NMUR1 NNMT NOD1 NOD2 NOLC1 NOMO3 NOS3 NOTCH3 NOX4 NPAP1 NPB NPL NPR1 NPTX2 NPW NR3C1 NR4A1 NR4A2 NRIP1 NRP2 NRROS NSF NSUN7 NT5DC2 NT5E NTRK3 NUAK1 NUAK2 NUB1 NUBP1 NUDCD1 NUFIP2 NUP210 NUP93 NUSAP1 NXPH3 OAS1 OAS2 OCSTAMP OLFML2B ONECUT1 ONECUT2 OPN3 OPRD1 ORAI2 ORC2 ORMDL3 OSBPL10 OSBPL3 OSBPL6 OSGEP OTUD3 OTULINL OXA1L P2RX4 P2RX7 P4HA2 PACC1 PACSIN3 PAG1 PAIP1 PAK1 PALLD PANX1 PAQR5 PAQR8 PARP16 PARP9 PARS2 PARVG PBDC1 PC PCBP3 PCCA PCDH9 PCLAF PCSK5 PCSK9 PDCD1 PDE10A PDE1B PDE1C PDE3A PDE3B PDE4B PDE4D PDE4DIP PDE5A PDE7A PDE7B PDE8A PDGFA PDGFD PDIA5 PDIA6 PDK1 PDK2 PDLIM1 PDLIM2 PDLIM4 PDLIM7 PEA15 PEBP4 PECAM1 PECR PEDS1 PELI1 PEMT PEPD PER2 PER3 PEX19 PFKFB1 PFKFB3 PFKM PFKP PFN3 PGAM2 PGAP6 PHACTR1 PHACTR2 PHF13 PHF21B PHF3 PHGDH PHLDA3 PHLDB2 PHLPP1 PHTF2 PHYHD1 PIK3AP1 PIK3CD PIK3CG PIK3R5 PIK3R6 PILRA PIM1 PIP4K2A PIRT PITPNA PITPNC1 PKD1L2 PKM PKNOX2 PKP2 PLA1A PLA2G2F PLA2G3 PLA2G4A PLA2G7 PLAAT4 PLAC9 PLAG1 PLAGL1 PLAUR PLB1 PLBD1 PLCB2 PLCG2 PLD2 PLD3 PLEK PLEKHB2 PLEKHG1 PLEKHH1 PLEKHH3 PLEKHO2 PLIN2 PLK2 PLK3 PLPP1 PLPP3 PLPPR2 PLS3 PLSCR1 PLSCR4 PLTP PLVAP PLXDC1 PLXDC2 PLXNA1 PLXNA2 PLXNB1 PLXNB3 PLXNC1 PMEPA1 PMFBP1 PMM1 PNPLA6 PNPLA7 POGLUT1 POLR1A POLR3B POP5 POPDC3 POU6F2 PPARA PPARG PPARGC1A PPFIBP2 PPIL1 PPP1R12B PPP1R14A PPP1R14B PPP1R16B PPP1R18 PPP1R1B PPP1R3E PPP1R9A PPP1R9B PPP2R5A PPP2R5C PPP3R1 PPP4R1 PPT1 PPTC7 PRDM1 PRF1 PRG4 PRKAG2 PRKAR2B PRKCB PRKX PRM3 PRMT3 PRMT6 PRMT7 PROKR1 PRR11 PRR3 PRR5L PRR7 PRRG1 PRRT3 PRRX1 PRTFDC1 PRTG PRUNE2 PSAP PSD3 PSD4 PSMB10 PSMB8 PSMD1 PSMD14 PSTPIP1 PSTPIP2 PTAFR PTCRA PTDSS1 PTEN PTF1A PTGDR2 PTGDS PTGFR PTGFRN PTGR1 PTGS1 PTK2B PTP4A3 PTPA PTPN11 PTPN13 PTPN22 PTPN3 PTPN6 PTPRC PTPRCAP PTPRE PTPRF PTPRJ PTPRN PTPRO PTPRZ1 PUS7 PVR PWWP2B PXDC1 PXDNL PYGM QPCT QSOX1 R3HDM4 RAB1A RAB27A RAB27B RAB30 RAB32 RAB37 RAB3C RAB3IP RAB40C RAB5IF RAB6B RABGAP1L RAI14 RAI2 RALGPS2 RANBP3L RAPGEF1 RAPGEF5 RAPGEF6 RAPGEFL1 RARA RARRES2 RASA3 RASGEF1B RASGRP1 RASL10B RASSF2 RASSF3 RASSF5 RASSF9 RAVER1 RBBP8NL RBL1 RBM38 RBM44 RBM47 RBMXL2 RBP1 RCAN3 RCN3 RDH10 RELB RELN RFFL RFTN2 RGL1 RGMA RGMB RGN RGS1 RGS10 RGS11 RGS13 RGS17 RGS2 RGS22 RGS3 RHBDF2 RHEX RHOB RHOBTB3 RHOT1 RIC3 RIC8B RIMBP2 RIN3 RIPOR2 RIT1 RLN3 RNASE1 RNASE2 RNASEK RNASEL RND3 RNF122 RNF144A RNF144B RNF151 RNF157 RNF182 RNF212 RNF213 RNF222 RNF24 RNF41 RNGTT RNLS ROBO1 ROPN1L RORB RORC RPN1 RPS6KA1 RRBP1 RRM2 RRM2B RRS1 RSPH3 RUBCNL RUNX1 RUNX2 S100A11 S100A4 S100A8 S100A9 SAC3D1 SACK1E SALL4 SAMD4A SASH1 SASH3 SBK2 SCAI SCARA3 SCARB1 SCFD2 SCGB3A1 SCIMP SCMH1 SCNN1B SCP2 SCRN2 SCUBE2 SDK1 SEL1L SELENBP1 SELENOT SELPLG SEMA3C SEMA3G SEMA4B SEMA4D SEMA5A SEPTIN6 SEPTIN8 SEPTIN9 SERINC5 SERPINA1 SERPINA3 SERPINB2 SERPINB6 SERPINB8 SERPINB9 SERPINE2 SERPINH1 SESN1 SET SETDB2 SFMBT2 SFRP2 SFRP4 SFT2D3 SFTPA1 SGK1 SGK2 SH2B3 SH2D1A SH2D4A SHB SHD SHISA6 SHISA9 SHMT1 SHTN1 SIAE SIGIRR SIGLEC16 SIGLEC7 SIGLEC9 SIK2 SIM2 SINHCAF SIPA1L1 SIRPB1 SIRPB2 SIX4 SIX5 SKAP1 SKAP2 SLA SLAMF6 SLAMF8 SLC11A1 SLC11A2 SLC12A6 SLC15A2 SLC16A4 SLC18A2 SLC19A1 SLC19A2 SLC1A4 SLC1A5 SLC22A17 SLC22A23 SLC24A3 SLC25A1 SLC25A18 SLC25A22 SLC25A23 SLC25A30 SLC25A34 SLC25A38 SLC25A4 SLC25A42 SLC27A2 SLC27A4 SLC29A2 SLC2A4 SLC2A4RG SLC2A9 SLC35D4 SLC35F2 SLC35G1 SLC37A2 SLC37A3 SLC38A1 SLC38A2 SLC39A10 SLC39A8 SLC40A1 SLC41A2 SLC43A1 SLC43A2 SLC43A3 SLC45A1 SLC46A3 SLC4A1 SLC4A4 SLC4A8 SLC5A3 SLC61A1 SLC6A3 SLC6A4 SLC6A6 SLC7A10 SLC7A11 SLC7A6 SLC8A1 SLC8B1 SLC9A9 SLC9D1 SLCO1C1 SLCO2B1 SLCO3A1 SLCO4C1 SLFN11 SLIT2 SLIT3 SLURP1 SMARCA4 SMCHD1 SMCO4 SMIM3 SMOC1 SMOC2 SMPD1 SMTN SNAPC5 SNCA SNCAIP SNCG SNTG2 SNX20 SOAT1 SOCS7 SOD3 SORL1 SOST SOX5 SPAG5 SPATA13 SPATA31G1 SPATC1 SPECC1 SPI1 SPIRE1 SPIRE2 SPN SPOCD1 SPON1 SPON2 SPRING1 SPRY4 SPSB1 SPSB3 SPTB SPTBN4 SPX SRCIN1 SRGAP1 SRGAP2 SRGN SRPK1 SRPX SRPX2 SSH1 SSX2IP ST14 ST3GAL4 ST3GAL5 ST3GAL6 ST6GALNAC6 STAB1 STAC3 STARD3NL STARD4 STAT1 STAT3 STAT5A STBD1 STC2 STEAP3 STIL STIM1 STING1 STIP1 STK10 STK17A STK17B STK32B STK38L STMN1 STON1-GTF2A1L STOX1 STS STX1A STX2 STX4 STX6 STXBP5 SUCLG1 SULF1 SULF2 SULT1A2 SUMO3 SVEP1 SVIL SYCN SYK SYNC SYNDIG1 SYNJ2 SYNPO SYNPO2 SYTL2 TAC4 TACC3 TACR1 TAF1B TAGAP TAGLN2 TAOK3 TAP2 TAPBP TARS3 TAS1R3 TASOR2 TAX1BP3 TBC1D16 TBC1D17 TBC1D8 TBC1D9 TBX15 TBX4 TBXAS1 TCEANC TCF7L2 TCP11L1 TEC TECR TEF TENM4 TERT TES TESPA1 TET3 TEX2 TFCP2L1 TFDP1 TFF1 TFPI TFPI2 TFRC TGFB1 TGFB2 TGFB3 TGFBI TGOLN2 THADA THBS2 THEMIS THEMIS2 THRB THSD7A THYN1 TIAM1 TIFA TIMM8B TIMP2 TK2 TLCD2 TLCD3B TLE2 TLE4 TLR5 TLR8 TM4SF19 TM7SF2 TMC8 TMCC1 TMCO6 TMEM100 TMEM117 TMEM119 TMEM120A TMEM120B TMEM121 TMEM131L TMEM132C TMEM139 TMEM150B TMEM154 TMEM156 TMEM176A TMEM176B TMEM181 TMEM185B TMEM25 TMEM267 TMEM45A TMEM53 TMEM67 TMEM98 TMOD1 TMOD2 TMTC2 TNC TNFAIP3 TNFRSF10B TNFRSF10C TNFRSF10D TNFRSF11A TNFRSF11B TNFRSF13B TNFRSF1B TNFRSF8 TNFRSF9 TNFSF13B TNFSF8 TNIK TNIP1 TNS2 TNS3 TOB1 TOMM20 TOP1MT TOP6BL TOPAZ1 TOX3 TP53BP2 TP53I13 TP73 TPD52 TPK1 TPPP TPST2 TPX2 TRAF3 TRAF3IP3 TRAF5 TRANK1 TRAP1 TRARG1 TREM1 TREML1 TRIM14 TRIM16 TRNP1 TRPM2 TRPV1 TSC22D3 TSEN2 TSHZ2 TSHZ3 TSLIG2 TSLIG3A TSPAN12 TSPAN17 TSPAN5 TTC36 TTC38 TTC7A TTF2 TTPA TTYH3 TUBA1A TUBA1C TUBA4A TUBB1 TUBB2A TUBB2B TUBG2 TUFT1 TULP3 TWSG1 TXLNA TXNRD1 TYRO3 TYROBP UBASH3B UBE2F UBP1 UBTD1 UBXN11 UCHL1 UCK2 UGCG UMPS UNC5B UPF3A URAD USP2 USP30 USP32 USP46 USP5 UTP15 UTP20 UTS2B UXS1 VAMP8 VASH1 VAV2 VAV3 VCAN VDAC2 VDR VEGFA VGLL3 VIPR1 VOPP1 VRK1 VSIG4 VSNL1 VSTM2B VSTM4 VWA5A WAS WBP2 WDFY4 WDR1 WDR86 WIPF1 WNT10A WNT11 WNT2B WNT7B WNT9A WSCD2 WWC1 WWC2 XDH XKR4 XPO6 XPR1 XRCC4 XYLT1 YARS1 YBX2 YWHAG ZAP70 ZBTB16 ZBTB18 ZBTB22 ZBTB40 ZC3H6 ZC3HAV1 ZDHHC14 ZDHHC2 ZFAT ZFHX3 ZFTA ZFYVE21 ZIC2 ZMAT3 ZNF177 ZNF217 ZNF219 ZNF267 ZNF280D ZNF324B ZNF544 ZNF587 ZNF747 ZNF91 ZNHIT6 ZSWIM6

Column: 13148_2015_126_MOESM1_ESM.xlsx-Table_S4-Unnamed_0
Genes (71): ACACA ACACB ACLY ACSS2 AGPAT2 AKT2 BMP3 BMP4 CNTFR ECHDC2 ECHDC3 ECHS1 EGR2 EIF4EBP1 FASN FRZB GAB1 GDF10 GRB2 GYG1 GYS1 HADH HNF1A IGF1 IL6 INSR IRS1 IRS2 KLF15 KLF5 LMNA LPIN1 MAP2K1 MAP3K1 MAP3K12 MAP3K14 MAP3K5 MAP4K1 MAP4K4 MAPK13 MAPK4 MECR NCOR2 NR3C1 NRIP1 PC PECR PFKM PIK3CD PIK3CG PLIN2 PPARA PPARG PPARGC1A PRKCB PTEN PTPN11 PTPRF RAPGEF1 RARA RBL1 RPS6KA1 SFRP4 SGK1 SGK2 SLC2A4 STAT1 STAT3 STAT5A STX4 TGFB1

Column: 13148_2015_126_MOESM1_ESM.xlsx-Tablee_S5-Unnamed_1
Genes (20): AGBL4 AMPD2 APOE C1QTNF4 CADM1 CADM2 CLIP1 CYP27A1 EPB41L4B ERBB4 ETS2 GALNT10 GIPR IRS1 LRP1B PCDH9 SLC39A8 SULT1A2 TCF7L2 TLCD3B

Column: 13148_2015_126_MOESM1_ESM.xlsx-Table_S6-Unnamed_2
Genes (22): ADAMTS9 ARL15 C5 CMIP CPEB4 EYA1 FAM13A FGF2 GMDS HLA-DRA KCNJ2 KLHL31 LY86 MAP3K1 MSC NLRP3 PEMT PLCG2 PPARG TBX15 TFPI VEGFA

Column: 13148_2015_126_MOESM1_ESM.xlsx-Table_S7-Table_S7_DMS_in_WAT_in_relation_to_obesity
Genes (64): ABCC11 ALOX12 AOC3 ASPA C5AR2 CADM4 CBLC CDH10 CDK15 CEACAM6 CHRD CHST6 CLEC3B CMTM3 CYP4B1 EDNRB EPB41L1 FGD2 GDF5 GPR75 GSN HNRNPDL IL27 IL2RA INHBC KCNA10 KCNQ1 KLB LBP LEFTY2 LIG4 LMNA LOXL3 MAB21L3 NDUFB7 NEU4 NHERF2 NHLRC2 OLFML1 PARVG PDGFRB RGR RPF2 RPUSD3 RUNX3 SLC18A1 SLC52A2 SLC67A1 SLC6A13 SLCO2B1 SPATS1 SREBF1 TACR2 TH TLX1 TMEM25 TP63 TRIM2 TRIP10 TSACC WIPI1 ZFHX3 ZNF366 ZSWIM1

Column: 13148_2015_Article_126.nxml--Unnamed_0
Caption: displayed differential expression and DMS between obese and never-obese women (P = 6.1 × 10−**5**)  Lipolysis genes displaying differentially expression accompanied by DMS in obese women compared to controlsABHD5ADCY2ADCY6ADCY7ADRB1CIDEACIDECEDNRAEDNRBGNG7IL6RINSRNPR1PDE3BPDE5APLIN2PPARGPRKAR2B
Genes (18): ABHD5 ADCY2 ADCY6 ADCY7 ADRB1 CIDEA CIDEC EDNRA EDNRB GNG7 IL6R INSR NPR1 PDE3B PDE5A PLIN2 PPARG PRKAR2B
